Source: Rummagene, which extracts columns of genes from supplementary tables. Genes are given as human symbols even where the study used another organism, and not in the table's order.

Genes (38): AMT ATG16L1 BSN CDHR4 CDKAL1 CLDN12 CLDN2 DIO1 DIO2 DIO3 DLG5 FHIT GPX1 GPX2 GPX3 IL12B IL23R JAK2 JAM3 LAMP1 MAP1LC3B NOD2 P4HA2 PTGER4 SELENOS SLC11A1 SLC11A2 SLC22A4 SLC22A5 SLC6A6 STAT3 TF TFF3 TLR9 TNFSF15 TRAIP USP4 VDR
Column: nutrients-05-05046.nxml--Gene
Caption: genes. Table 3 shows the SNPs that were significantly associated with beneficial effects while **Table 4**  Results of SNPs from candidate genes associated with adverse effects of Brassicaceae; showing p-values only; significant p values highlighted in italic and bold. (* Remained significant after applying multiple testing correction using false discovery rate)AMTATG16L1BSNCDH29CDKAL1CLDN12CLDN2desert_PTGER4DIO1DIO2DIO3DLG5FHITGPX1GPX2GPX3HLAIBD5IL12BIL23RJAK2JAM3LAMP1MAP1LC3BNOD2OCTN1OCTN2P4HA2PTGER4SELSSEP_15SLC11A1SLC11A2SLC6A6STAT3TFTFF3TLR9TNF.ALPHATNFSF15TRAIPUSP4VDR

Paper: PMC3875924
